Paper: PMC6597610 (part 2 of 2)
Gene lists read by software from the paper's tables and supplementary files (Rummagene). Names were converted to human gene symbols, whatever the organism studied; row order is not kept.

Column: 41467_2019_10861_MOESM10_ESM.xlsx-Supplementary_Data_8-Unnamed_1
Caption: pressure variants are indicated. The genes corresponding to these clusters are in Supplementary Data **8**  Supplementary Data 8
Genes (111): PCDH9, TNFRSF11B, PHLDB2, PREX2, MYLK, RHOBTB3, KCTD16, INSR, NPHS1, BTBD9, PIP4K2A, PHACTR1, IFITM2, KALRN, MAL2, HSPA2, TNC, PPP2R3A, PLCL1, ASPH, DACH1, SGIP1, CACNB2, ELMO1, SMG6, CTTNBP2, CA10, SSBP2, MAP3K5, EDIL3, PCOLCE2, PDIA3, DNASE1L3, ZBTB38, EZR, JTB, MYH9, NPC2, KIF1B, KIF13A, TNIK, ASAP1, TSPAN8, PDE3A, RIN2, WWOX, THSD7A, CNTN4, THSD4, EXPH5, MNS1, GCC2, SYNE2, VPS13A, ITGA6, CTNNA3, AKR1B1, ARHGAP29, RERG, TMTC1, SERPING1, PDE1A, SEMA3C, CCDC91, PDE7B, EXOC6B, TAX1BP1, PKP4, PTPN14, RYR3, CSGALNACT1, CACNA2D1, ANXA2, PLA2R1, IDH2, ARID1B, PLEKHH2, ARL15, ASAH1, COBLL1, ARHGEF3, GAS2, SASH1, ERP27, FYN, ITPR1, MLLT3, TANC1, RNF220, PLOD2, PLCE1, ITGAV, MITF, SCD5, FRAS1, SIPA1L1, ITGB5, GOLIM4, TGFBR2, AKAP13, PTH1R, GLCCI1, LRP1B, PLEKHA6, COL12A1, CR1, PLCB4, ANK1, ARHGAP28, PLCG2, OXCT1

Column: 41467_2019_10861_MOESM10_ESM.xlsx-Supplementary_Data_8-Unnamed_10
Caption: pressure variants are indicated. The genes corresponding to these clusters are in Supplementary Data **8**  Supplementary Data 8
Genes (54): TGFBR2, C12orf75, PTK2, ARHGAP29, SCN2A, AUTS2, TFCP2L1, RARRES2, TOX, RBMS1, PRKD1, BMPR1B, MEF2A, MSRA, ZNF804A, RERG, MEIS1, CDKAL1, LRCH1, VEGFA, ZBTB20, HSPA4, AQP1, SREK1, NCOA7, PIAS1, DLG1, PDLIM5, DGKH, BCL2, UBE2E2, STIM2, RBFOX1, SLCO3A1, PDE8A, ZNF462, ZEB2, SOX5, ARHGAP15, RGS6, PTPRD, MAST4, EPB41L2, CCT6A, NACA, ERBB4, BCAS3, IGFBP7, GLIS3, MLF1, PIEZO2, PHTF2, UBE2D3, RTN4

Column: 41467_2019_10861_MOESM12_ESM.xlsx-Supplementary_Data_10-Unnamed_7
Caption: associated with differential uptake and metabolic processes (Fig. 3c, Supplementary Fig. 8b, Supplementary Data **10**)  Supplementary Data 10
Genes (436): WDR19, RRH, PDZD2, SORCS1, PPARA, KIF26B, ADAMTS1, PCDH15, LRP2, SAMD4A, NXT2, NPM1, ABCC6, RHEX, SLC17A3, PLEKHA6, POR, MAPT, CSMD2, ZBTB20, SFXN2, RPL12, CYP4A11, GATM, TMEM178B, RPS27A, VIM, SREK1, EEF1A1, PDE4D, RPL24, CLTC, RPL15, TCIM, L3MBTL4, OXR1, COX4I1, THOC2, RPL34, BHMT, GALNT18, GADD45A, TMSB4X, SLC27A2, PPP1R16B, CYP4F3, BICD1, AOX1, SPP1, PLPPR1, PRLR, DGKH, RPL37A, ACO1, RPL23, HAVCR1, RPS28, VCAN, PTPRK, SLC22A12, SLC22A6, UPB1, SULT1C4, CLU, RPL3, PARP10, UBA52, CD63, RPLP0, PRKD1, RPS14, ACTG1, ZFP36L1, ATP8B4, SERF2, RPS16, PARD3, ZBTB16, KMO, UPP2, RAB11FIP3, NRG3, TPT1, SRRM2, AGXT2, RPL27, RTN4, FHOD3, CXCL14, SUGCT, HLA-A, EIF1, GRIN2B, ENO1, CD24, S100A6, RPS11, STOX2, PIGR, AFMID, PICALM, RPL8, SHISA6, HSPA5, RPL32, AKAP12, DCDC2, RPL13A, DRD3, CDK14, RUNX1, ESPN, FRMD3, EIF4G3, SLC28A1, PRICKLE1, TNFAIP2, RASGEF1B, RPL11, MAGI2, HNF4A, SLC66A2, BNC2, HSPD1, IGFBP5, SLC6A13, MT1G, ENPP6, RACK1, ESRRG, RPL9, ANK1, ARSB, SLC7A8, RPL27A, PLCB4, TIMM23B, ALDOB, MOGAT1, MMP7, KLF6, NLGN1, PROM1, RPL18, RPL10A, TSPYL2, MYL12B, RBMS3, PABPC1, SLC4A4, ANKS1B, GULP1, PSAP, IFT38, RPL4, RETREG1, RPS27, CLSTN2, PALM3, AP3D1, EBNA1BP2, MT2A, GOLGB1, PFDN5, DLG2, EFCAB13, H3-3B, SNX29, RPS25, GOLGA4, CACNA1E, UGCG, EYA2, SLC14A2, ZHX3, SLC16A9, GPX3, PTMA, KAZN, BICC1, MEF2A, RPS19, PTH1R, RGN, ASS1, GPAT3, SLIT2, RPL38, PRDX1, MT1E, MSRA, LINGO1, XPNPEP2, SLC5A12, PRKAG2, CMBL, EHHADH, LTF, PTMS, RPL35A, GLIS3, SLC17A1, ADAMTS8, FHIT, LAPTM4A, RPS2, COL4A1, KCTD16, AGBL4, DLGAP1, RPS9, WDR72, NQO2, RBPMS, CDH9, IFITM3, RPL7A, SLC8A1, PPFIBP1, TRPM3, PRODH2, EXT1, RPS20, DNAJB1, RPS21, RPS18, BRD9, PRKG1, TRIO, RPSA, IGFBP7, PLG, HSP90AA1, RPL21, SAFB2, COX7C, PCSK5, ZNF804B, SLC60A2, NSUN6, PRPF38B, TMBIM6, VCAM1, LRRFIP1, TMC1, FTL, RBM25, RNF213, KRT18, CGNL1, SLC5A10, ANKRD36C, GNGT2, S100A10, ATP5F1E, RPL7, ITGAV, WWC1, MAML2, SLC16A12, NACA, GABBR2, ATP5MC3, SMIM24, TPCN1, RPL31, PRRC2C, KLHDC8A, NFKBIZ, CDH6, CYP3A5, LUC7L3, SRSF11, RTTN, ITM2B, RPS23, RBMS1, PPP2R2B, MACC1, ALDH6A1, PCLO, TNFSF10, NFE2L1, RPL37, IMMP2L, BBOX1, TINAG, FGB, HECW1, P4HA2, MYO6, RPS4X, RORA, RPL10, SPATA22, MGAM, MIOX, CUBN, FKBP5, ACSM3, SOD1, APBB1IP, FNDC3B, RPS3A, LRRK2, ZC3H13, CALD1, VDR, FTH1, KMT2B, RPL5, RPS17, SLC5A11, RPL14, RNF212B, HPN, RPLP2, HSPA1A, ACSM2B, PDHX, ACSM2A, PATJ, SLC22A7, CCSER1, ABCC2, PLCL1, SAMD5, DPP10, CD81, TMEM214, EPB41L3, RPL13, HNF1A, RPS8, DYNC2I1, RPL6, KALRN, ERBB4, APP, G6PC1, PLEKHH2, TRABD2B, SLC13A1, UGT2B7, DMGDH, HSD17B14, UTRN, NRP1, RPS7, RPS13, SLC2A9, MED13L, SLC22A8, B2M, HAO2, PPIG, RPS5, UQCRB, ACSF2, PRSS51, PCK1, RPLP1, RPS24, LIN52, TACC1, TENM2, ITGB6, MYL6, HSP90B1, SLC7A7, ANXA2, AQP1, GAPDH, GPHN, NFIC, IL36B, TXNIP, FAU, SLC26A3, CREB5, FGGY, CFAP46, MME, UMOD, SLC13A3, KCNK5, XYLB, GRAMD1B, SERPINA1, CRYL1, SOD2, ITGB8, TMSB10, LDHB, PKHD1, PEBP1, FMNL2, NCKAP5, HSP90AB1, ZNF91, SLC22A11, SLC36A2, TPM1, NTN4, RALYL, KCNIP4, MECOM, RPS29, SYNE2, CRYAB, RPL41, SNTG1, ARGLU1, DCC, RNF152, SLC30A8, INSR, RPS15, MACROD2, SDC4, UBB, PNISR, TNS1, PAH, RPL19, HSPB1, HINT1, HNRNPA2B1, FRAS1, RPL35, GSTP1, BNIP3L, PDE1A, AFM, RPS12, MEIS2

Column: 41467_2019_10861_MOESM15_ESM.xlsx-Supplementary_Data_13-Unnamed_2
Caption: latter two marked by expression of PALMD and DNASE1L3, respectively (Fig. 5b, Supplementary Data **13**)  Supplementary Data 13
Genes (211): RASAL2, NTN4, MED13L, FOXP2, NRG3, ITGB6, RPL13A, PPIL4, GAPDH, RPL19, CAVIN2, ENPP2, RPL6, NEDD4L, PDE4D, TMSB10, MYH9, CDH13, GPC5, RPS8, TXNIP, SPP1, SEMA3A, SRGN, PDE1A, RBMS3, MSI2, RPS27A, AKT3, PLAT, FTL, CACNA1C, RPS23, NPM1, SOX5, ADAMTS6, NKTR, RPS19, RPS6, MACROD2, HLA-DRB1, CEACAM1, APBB2, PITPNC1, TSHZ2, SNED1, HERC1, ARHGEF3, PTPRB, PLXDC2, PTTG1IP, EMP1, MYL12A, GNAQ, MTUS1, MECOM, FKBP5, PODXL, RPL11, TGFBR2, DNAJB1, HLA-E, KCTD12, FLT1, FHIT, GNA14, PSMA7, TCIM, RPL5, TIMP3, TMTC2, RPLP1, RORA, CD63, DOCK4, HSPA1A, CD59, HLA-B, CRYBG3, ST6GAL1, CRYAB, FN1, MAML2, DLG2, ADAMTS1, MT2A, AKAP12, ITM2B, RPL13, BCAS3, HLA-DRA, ABI3BP, PIP4K2A, GRB10, ADGRL2, SYNE1, PDE8A, RPS2, RPLP0, PALMD, TM4SF1, CD9, THSD7A, PTH2R, ARL15, SYN3, NRP1, RPLP2, SLCO2A1, ACSM2A, SH3BP5, MAGI2, EXOC6, GPM6A, SRP14, RPL18, ALDOB, ZBTB16, MYL12B, CALM1, MMRN1, PROX1, LDHB, KIAA1217, CD74, CHRM3, ADGRF5, PRKCA, DNASE1L3, SLC8A1, DST, ATP1B1, DEPP1, IGFBP7, ITGA8, RPS12, MTSS1, EEF1A1, TEK, A2M, HNRNPA2B1, PPFIBP1, ACSM2B, TMTC1, GSTP1, UTRN, CUBN, EPAS1, VIM, LIMCH1, RAPGEF4, RPL4, TGM2, TFPI, PLCB4, TMSB4X, RACK1, ENG, CLDN5, PREX2, IFITM3, NOSTRIN, RPL7, ANKS1A, MYL6, SYNE2, FOS, HSP90B1, PDE3A, RPS16, TLL1, PBX1, ENO1, ADGRL4, MEIS2, LDB2, GPX3, STARD13, WWOX, ADAMTS9, SOD2, FTH1, B2M, DDX5, PLPP1, RPL3, HECW2, EFNA5, PECAM1, DOCK5, RPL10, PRDX1, HIVEP3, MAML3, ACTG1, PLPP3, CD93, SMYD3, PTPRG, IFITM2, EMCN, IGFBP5, AQP1, PTPRM, ZNF385D, CADPS2, RPL8, ZEB1, PLCL1, LIFR, PRKG1

Column: 41467_2019_10861_MOESM15_ESM.xlsx-Supplementary_Data_13-Unnamed_11
Caption: latter two marked by expression of PALMD and DNASE1L3, respectively (Fig. 5b, Supplementary Data **13**)  Supplementary Data 13
Genes (360): MYL6, SH3BP5, COX4I1, DDX5, SDCBP, PITPNC1, PTPRM, CHN2, NKTR, PLPP3, PREX2, AKAP12, RPS4X, HLA-B, RPL6, MAML2, LIFR, TIMP3, SLC25A3, GIMAP7, ENG, SF3B1, RPL10A, RPL5, ARL15, BCAS3, PIP4K2A, NPM1, BEX3, PRKG1, SARAF, PLPP1, AKR1B1, ITGB6, SOD2, ENPP2, PTH2R, GHITM, ZBTB20, PABPC1, TRAM1, EPCAM, FTH1, ITGA8, CANX, PPIL4, MTUS1, DYNLL1, RPS3A, CAVIN2, TMSB10, HERC1, DACH1, TNFSF10, GPX3, LIMCH1, RPL7A, NTN4, RPL10, SESN3, TMEM59, PRKAR1A, YWHAB, DEPP1, DOCK9, EIF5, COXFA4, RPL30, UBB, RPL13, GAPDH, TFPI, CALM1, ATP1B1, MSI2, NEDD4L, GUK1, DOCK4, ARL6IP5, PSMA7, DNAJB1, MCTP1, ANXA5, GSTP1, PRKCA, KLF12, ST6GAL1, HSP90AA1, ZNF385D, PLAT, HECW2, PTPRG, MT2A, LDB2, LDHA, GRB10, MGP, LAPTM4A, PRDX1, HLA-DPA1, FHIT, FTL, ARPC2, TLL1, RBMS3, ENO1, GNA14, MMRN1, HLA-E, CEACAM1, ANKS1A, FAM107A, RAN, IFITM2, GPC5, SELENOW, MACROD2, PLXDC2, ADAMTS1, SMYD3, PFDN5, WWOX, HINT1, RFK, KCTD12, CCT6A, GNAQ, RPLP1, MAML3, SRI, MTSS1, PPIA, PDE1A, IGFBP7, ADAMTS9, PTMA, DNASE1L3, CCT3, MYL12B, CADPS2, CHRM3, SLC14A1, TAF7, IFITM3, TMSB4X, RPL3, HLA-DRA, SLC25A5, SLCO2A1, MECOM, ACSM2B, SERBP1, SCIN, MMRN2, CLEC14A, PODXL, EPAS1, PDIA6, ZFP36, RPS5, CAVIN1, DST, EMCN, RPS2, RAC1, ABI3BP, RPS25, HYAL2, SEPTIN7, ID1, SRP14, TCIM, DOCK5, RPS12, RPS18, TIMP1, NR4A1, S100A6, RO60, RPS27A, MAGI2, RPL4, STARD13, CNBP, ZBTB16, ADGRF5, EFNB2, RPL18, CDH13, NRP1, TPI1, CUBN, HNRNPM, RPS13, RPS23, PDE4D, SLPI, HIVEP3, BTG1, SPP1, MEIS2, FEZ2, CIAO2B, KIF5B, PTTG1IP, HSP90B1, PNPLA8, ANXA2, TXNIP, RPL14, SYN3, TSHZ2, TM4SF1, PDE8A, HSPA5, IGFBP5, SMC3, ITGB1, SYT1, B2M, RPS7, FKBP5, RPL15, RPL11, RPS8, EXT1, CD93, RPS19, RHOA, DLG2, RPS11, FBLN2, THSD7A, RALB, FUT8, RPS6, NOSTRIN, GPM6A, ALDOB, PEBP1, RPSA, TMTC2, SOX5, PDCD4, PLCB4, RORA, RPL19, FOSB, PDE3A, CDK14, CRYBG3, SEMA3A, TPT1, MYL12A, TGFBR2, ITM2B, ACSM2A, XRCC5, RPL7, NEBL, PROX1, HLA-DRB1, RPLP2, HNRNPF, FLT1, AKT3, EXOC6B, AKAP13, YBX1, SYNE2, MED13L, HSPA1A, PECAM1, HSPD1, S100A10, CD74, CALD1, G3BP1, SBDS, H3-3B, IFI27, A2M, CSDE1, EFNA5, ATP13A3, ACTG1, PLCL1, SRGN, PPA1, TERF2IP, CRYAB, PSIP1, RPL31, ADAMTS6, NAV2, RACK1, TEK, RSL1D1, TGM2, EID1, NOL7, ARHGEF3, LDHB, ADGRL2, EPRS1, KIAA1217, SYNE1, RASAL2, EMP1, SOD1, PSAP, CD59, ARPC5, PBX1, JTB, RPS14, VIM, FOXP2, CD63, CACNA1C, UTRN, NACA, ARF1, SLC8A1, ATP6V1G1, FOS, RAPGEF4, NRG3, PTPRB, PPFIBP1, ID3, IFNAR1, PDIA3, FN1, VEGFC, CD9, EEF1A1, LAMTOR5, GNG11, CLDN5, TMBIM6, APBB2, AQP1, PCBP1, ZEB1, PALMD, BTF3, GIMAP4, RPLP0, RPL8, SNED1, HNRNPA2B1, ICAM2, EGR1, EIF1, KLF2, HSP90AB1, RPL13A, EXOC6, RPS16

Column: 41467_2019_10861_MOESM7_ESM.xlsx-Supplementary_Data_5-Unnamed_10
Caption: generating an adult human kidney cell-type molecular atlas, data from 27 different experiments and 1**5**  Supplementary Data 5
Genes (57): SLC12A3, SLC5A12, SLC16A7, SLC8A1, MIOX, AKR1B1, EMCN, CLDN10, PDGFRB, FXYD4, AGTR1, GADD45B, NPHS2, ID1, MT2A, CLIC5, SLC13A1, SLC22A6, ITGA8, SLC26A4, TMEM176A, S100A6, FOXI1, AQP2, ACSM3, SLC4A1, SLC26A7, TAGLN, FTL, CLDN1, UMOD, SLC22A8, LRP2, WT1, CD163, GPX3, SLC4A9, CALB1, NPHS1, SLC5A2, CUBN, ACTA2, SLC3A1, SLC34A2, CASR, HSD11B2, SPP1, SLC12A1, PODXL, TACSTD2, FLT1, CRYAB, ATP6V0D2, ZEB2, AQP3, DCN, GATM

Column: 41467_2019_10861_MOESM14_ESM.xlsx-Supplementary_Data_12-Unnamed_1
Caption: to molecularly distinguish separate DCT subpopulations (DCT1 and DCT2) found previously38. These might underlie SLC**12**  Supplementary Data 12
Genes (456): FNDC3A, RPSA, TPM4, ERC1, RPS25, C12orf75, PDE7B, EPCAM, CNDP2, ARL15, TBC1D5, RTN3, IQGAP1, RPL37A, CYB5A, MECOM, BTG2, PTTG1IP, JMJD1C, MAL2, SBF2, HACD3, RPS3A, PARD3B, ANAPC16, ZBTB20, BABAM2, ARG2, KANK1, PTBP3, NLK, ZFAND5, HSPD1, SARAF, FHOD3, ATP5F1A, ESRRG, SIK3, XRCC5, RPL8, MAGI3, RPL24, KCNIP4, SPAG16, WFDC2, TRIO, COX7C, DACH1, SLC16A5, KRT18, RPS4X, PNISR, LDHA, ACSL4, CD164, CD9, PFDN5, TMSB4X, RBBP8, TMBIM6, HSD11B2, SRSF3, SF3B1, PRKCA, PTGES3, RPL13, ATP6V1A, CDH16, ADK, RPLP1, PRDX1, ACADVL, TPI1, PTPRG, APP, S100A6, HSPA9, MYL12A, PPIB, MAPK8, KRT8, RPL12, CD24, PFKFB3, CXXC5, ACTG1, RPL19, SOD2, HNRNPU, NEBL, RPS15, RSRP1, SYNE1, CNBP, ARGLU1, ST6GAL1, ATXN1, METAP2, DYNLT1, ATP1B1, IMMP2L, ANXA2, NACA, RPS7, MGST3, PRKN, AHI1, ATP6V1G1, SRP14, MACC1, TSC22D1, RPS18, MMP7, PDE10A, ABTB2, SAMD12, RBPMS, PLXDC2, ATP5MC3, PAPOLA, PDK4, PLEKHA5, RPS12, HLA-E, TMSB10, SCAPER, CREM, JAK1, FBXL17, DUSP6, ADGRG1, ARHGAP6, COL4A5, RPS20, LRMDA, MAML2, CCSER1, FAU, LLGL2, SERF2, PRKG1, BMPR1B, TANC2, KAZN, NF1, HINT1, SORBS2, HSP90AA1, TMEM59, TGOLN2, CANX, GPRC5C, EZR, RPL5, SAT1, CCT6A, BAG1, RPL30, TMTC2, RPL41, PAX8, SPTBN1, BAZ2B, EPRS1, SSH2, DLG2, VMP1, TOX, IGFBP7, KCNJ15, ZFP36L1, KCTD8, PEBP1, RPL3, PDIA3, NAP1L1, SPIDR, EXT1, SOD1, TRAPPC9, PGGHG, BTF3, UBE2E2, PRKAR1A, RPL6, SCN2A, AKT3, GUK1, CCDC198, LAPTM4A, STARD13, MAML3, DSTN, CADPS2, GOLGA4, FNDC3B, GNAS, EEF2, DSP, BCAS3, ASAH1, SERBP1, PSAP, MYO9A, HSP90B1, COBLL1, PRDX6, SLC8A1, RERE, RORA, ATP5F1B, PAN3, RPL9, BEX3, CD46, EPB41L4A, ARPC2, REEP5, LRBA, PGK1, STAG1, AQP2, RAD51B, RPS23, MAPK10, EIF1, TGFBR1, KIF5B, CIRBP, RPL21, RPL10A, YWHAB, RPL18, BRAF, NPM1, B2M, KANSL1, IFITM2, SDK1, SLPI, RPL7A, KIAA1217, FGD4, NTN4, TACSTD2, CCNI, EIF4G2, RPS16, SMYD3, NR3C2, ISCU, UBXN4, RPS8, BTBD9, UBB, HADHA, PTMA, CD59, SPP1, MACROD2, SKIL, ARB2A, RPL11, SNX29, GPX3, SMARCA5, RPL31, SOX6, ATP1A1, ARF1, CHCHD2, GSTP1, RPS13, UBC, LDHB, LITAF, SPTBN2, TMEM213, PABPC1, MYL6, ALDOA, PTK2, YBX1, NUCKS1, S100A10, CHD4, GPHN, SH3RF1, TNRC6B, CDK6, DUSP1, PKM, FER, ANK3, PLEKHA1, ZFAND3, HNRNPR, PDE8A, RPS19, FRAS1, UBA52, IGFBP3, PTPRM, FHIT, RPL35, RPS6, RANBP2, RPL13A, GAPDH, FUCA1, LAMTOR5, APLP2, SEPTIN7, EID1, RACK1, CTSH, SLC38A1, RABGAP1L, RPL34, CA2, CGNL1, HNRNPA3, EXOC4, NEDD4L, MYO1E, GLIS3, WDR72, NUCLEOLIN, FOXP1, TPR, RPS14, PDIA6, RPS9, SETBP1, TNRC6A, RALYL, RALBP1, ATP6V0E1, UBE2D3, ITM2B, GRIP1, OXR1, DDX5, FTH1, ACTR2, TRPM3, WDFY3, TCF12, ARID1B, RPS27A, RPS11, EIF4A2, AIF1L, AKR1B1, SIK2, GDF15, CRYAB, EEF1A1, GPX1, RASD1, CD81, IFITM3, BICC1, AGBL4, PDE4D, PPP2R3A, PARD3, TSPAN1, PSMA7, H3-3B, CIB1, RDH10, EEF1D, MPPED2, ZCCHC7, FXYD4, KRT19, NUPR1, HSP90AB1, HLA-B, PRKAG2, RPS5, ITM2C, RPL15, RPL7, RTN4, TAX1BP1, ID1, CD63, NCOA1, WWOX, ITGB6, EXOC6B, PPIA, RHOA, RPL14, CLU, CA12, FTL, ATP5F1C, PRPF40A, ERBB4, SCMH1, RPS27, CSDE1, THSD4, KANSL1L, RPLP0, MAGI2, COX4I1, MYL12B, RPL23, HLA-A, NAALADL2, MNS1, PKHD1, RPLP2, CLINT1, RPL10, ENO1, MED13L, NFIB, MT2A, COXFA4, TCIM, HNRNPDL, SEC62, HNRNPA2B1, LIMCH1, TXNIP, CALM1, RPL32, GSTM3, PCMTD1, PIK3C2G, GAREM1, ACAT1, LUC7L3, RPL4, RPS28, RPS24, MAL, MBD5, RPS2, MAGI1, PATJ, GABARAPL1, PTH2R, CAMKMT, FAF1, PCCA, AQP3, HLA-C, CYSTM1, PLSCR1, TPT1

Column: 41467_2019_10861_MOESM13_ESM.xlsx-Supplementary_Data_11-Unnamed_1
Caption: to molecularly distinguish separate DCT subpopulations (DCT1 and DCT2) found previously38. These might underlie SLC12A3+/SLC8A1−/HSD**11**  Supplementary Data 11
Genes (496): SEMA3C, PABPC1, SLC25A5, PPARGC1A, SMYD3, RPS4X, ACTG1, RPLP1, WWOX, TNS3, HNRNPR, FHIT, S100A10, MYL6, RPS15, RABGAP1L, MED13L, WDR72, TSPAN1, PCCA, EXT1, SLC26A7, RPL18, SELENOW, ATP5PB, ITM2B, RALBP1, RPS18, BDP1, RPL10, HNRNPA2B1, RPL30, RPS8, TAF7, ATP6V1A, COX5A, TMEM123, CACNB2, CD9, UBE2E2, RSRP1, C12orf75, FREM1, PHLDB2, DYNLT1, TNRC6B, S100A6, RPS25, H1-0, RPS13, KIAA1328, SETBP1, CNN3, RNF150, PGGHG, REEP5, RPL35, CD63, RPL6, RPS27A, GNAS, ARL6IP5, LDHB, GALNT17, ITPR2, OXR1, PDE1C, PTGER3, UBB, EEF1A1, RPS12, SCMH1, NAMPT, RPS5, RPS9, LGALS3, HSPA4, RALGAPA1, CHCHD10, HLA-C, RPS20, FTL, SLC26A4, B2M, GABARAPL1, GAPDH, ISCU, CA2, ANKRD26, PRDX6, FER, PAPOLA, KIAA1217, CDH16, SAMD5, HINT1, SLIT2, DHRS7, RPL7A, HS6ST3, PTBP3, PAX8, FAF1, IFITM3, ANAPC16, NFE2L2, TMEM101, FTH1, FNDC3A, ATP5F1A, MAGI1, MBOAT2, CSDE1, ATP6AP2, HSPB1, PSMA7, PDIA3, NXPH2, TGOLN2, SPTBN2, SIK2, DGKI, MAP1LC3B, ZBTB16, RPL10A, SEPTIN11, GPBP1, PLEKHA5, MSMO1, EIF3K, PTMA, RPS6, MAPK8, LIMA1, RPL7, CLTC, RBM25, RPL13, KIT, COL4A3, SUMF1, SLC16A5, SORBS2, SPIDR, PKM, PNISR, SF3B1, RPS3A, RCAN2, AGBL4, PRKCE, EPCAM, PKHD1, MT2A, CD24, FUBP1, KRT18, PSAP, BTG1, ALDH1A1, PGK1, SKAP1, ARL15, ST6GAL1, ADGRF1, STK3, PDE7B, RPL11, YWHAB, UBXN4, MECOM, SHROOM3, ITGA6, TAX1BP1, TMEM117, LRRFIP1, UBR3, HSP90B1, PTGR1, UQCRFS1, TBC1D1, RTN4, ATP1B1, EIF1, ARHGAP6, CYCS, GSTP1, RPLP0, PTTG1IP, TCIM, APLP2, BICC1, SLC25A39, SHOC1, SOD1, MAPK10, GPHN, PNPLA8, MBD5, PPIA, RPLP2, CRYAB, RPL14, DOCK8, PTPRM, RPL35A, AOPEP, EID1, MPPED2, ACTR2, DPH6, DSTN, RPL3, ANXA2, RPS27, PEBP1, ERC1, SLC4A1, CHCHD2, MAP4K3, TXNIP, PRKG1, SAT1, GOLGA4, ZBTB20, TBC1D5, MYL12A, FGD4, NEDD4L, IMMP2L, MAST4, CCT6A, ARGLU1, GLIS3, ADGRG1, PLCL1, WFDC2, SPTBN1, DPYD, PDE4D, AKT3, COX7C, UBE2D3, PDIA6, SLC8A1, THRB, TMEM59, VAPA, H3-3B, TBC1D4, PCNX4, CNBP, FOXP1, PARD3B, COXFA4, MAGI2, RPL5, EXOC6B, KIF5B, ATP5MC3, FOXO1, ADAMTSL3, ATP5F1B, SRP14, HADHA, HNRNPDL, RPL23, NDUFA5, ZFAND5, NACA, RPS2, SCIN, PDE1A, CD59, ARHGAP5, INSIG1, NLGN1, GPAT3, CAB39, RPS7, EPRS1, SLC4A9, RPL37A, PTPRJ, PATJ, WNK1, TACSTD2, GULP1, PDK4, CTNNA1, RETREG1, TM9SF3, CIB1, TBL1X, TMBIM6, BCAS3, ABCA5, MYO1D, SCAPER, EFNA5, ARF1, RPL15, RAPGEF2, MAGI3, ERP27, COX5B, TXNRD1, ZSWIM6, RACK1, APP, COX4I1, RPL41, ACADVL, CYB5A, RERE, TNRC6A, SPP1, MACROD2, RPS11, PRPF40A, ALDOA, CPEB4, ADGRF5, FDFT1, RBBP8, SLC35F3, PLOD2, FBXL17, CD46, RPS14, RPL24, HLA-E, PRKAR1A, HSPH1, RPL9, RBPMS, GAREM1, RPS23, GCC2, LDHA, RPL21, AHCYL2, LAMTOR5, KANSL1L, ACAT1, GHITM, CBR1, GPX3, TPT1, MYRIP, PTGES3, CAPN2, DIP2C, SLC25A3, HSP90AA1, ZFAND3, HSPA9, RPL12, SPTLC3, LRMDA, PFDN5, NPM1, EEF2, RPS28, DACH1, XRCC5, SERBP1, DDX5, ZDHHC3, CD74, MYL12B, EXOC4, RPL19, CUL5, SOD2, STAP1, MSI2, CIAO2B, PRKN, PARD3, IGFBP5, ADAMTSL1, FAU, PCBP1, HADHB, RPL8, ABCC4, RPL34, CLU, BTBD9, HSPA5, KANSL1, DMRT2, SKP1, PRKCA, SBF2, CGNL1, TPI1, ENO1, PLEKHA1, MARCHF1, CANX, RPL13A, RPL31, HSPA4L, RPS3, RPL32, SERF2, TMF1, RPS24, MAP3K5, RASD1, SEC62, JMJD1C, BPTF, PSD3, JAK1, NAALADL2, PACRG, PAPPA, AQP2, PTPRG, ARID1B, NEBL, ATP5F1C, TRHDE, CALM1, IQGAP2, IDH2, SLC38A1, ADAMTS1, HSP90AB1, RPSA, TMSB4X, SSBP2, IGFBP7, BTF3, MPP7, GNAQ, SNX3, AKR1C1, ITGB6, CALCA, ATP6V0B, SNTB1, RORA, CD164, NRXN3, ITPR1, NAP1L1, RPS17, CRYBG3, DYNLT3, IGF1R, RPL4, RPS16, ACSM2B, HLA-B, DST, ARSJ, ESRRG, GLCCI1, CYSTM1, DLG2, PRDX1, RANBP2, ATP6V0E1, RPS19, ATP6V1G1, CLNK, HNRNPU, PTH2R, BRAF, TERF2IP, RHOA, TMEM213, ERBB4, FOXI1, PPP1R12B, IQGAP1, LITAF, LRBA, GDF15, HSPD1, CDK14, LAPTM4A, AKAP9, GPC6, DSP, LUC7L3, ATXN1, EIF4A2, CA8, SARAF, GPX1, MDH1
